Gene lists read by software from the paper's tables and supplementary files (Rummagene). Names were converted to human gene symbols, whatever the organism studied; row order is not kept.

Genes (519): ADCYAP1R1, ADGRG1, AGT, AHCYL1, AIF1L, AKAP9, ALCAM, ALDH6A1, ALDH7A1, ALDOC, ANTKMT, AP1S2, APBA2, APLP1, APMAP, APOD, APOE, AQP1, AQP4, ARC, ARHGEF6, ARL2BP, ARPP21, ASCL1, ASIC4, ATAT1, ATCAY, ATP1A2, ATP1B1, ATP1B2, ATP23, ATP5F1D, ATP5MC1, ATP6V0B, ATP6V0E2, AVIL, B2M, BAALC, BAG1, BAMBI, BASP1, BBLN, BBOX1, BBS2, BCAN, BCAS1, BCHE, BEX1, BEX2, BEX3, BEX4, BTG2, C14orf132, C1QBP, C1QL1, C1QTNF4, C1orf122, C3orf70, CA10, CADM2, CADM4, CAMK2G, CBR1, CCDC28B, CCDC85B, CCND1, CCND2, CCT2, CD24, CD81, CDK2AP1, CDK4, CDKN2A, CDO1, CELF2, CELF4, CELSR2, CHD7, CITED1, CKB, CLEC11A, CLK1, CLTA, CLTB, CLU, CMTM5, CNN3, CNP, CNTN1, COL11A1, COL20A1, COL9A2, COL9A3, COMMD7, COX5A, COX6C, CPE, CPM, CRIPT, CRISPLD1, CRMP1, CRYAB, CSPG5, CSRP1, CST3, CTDSP2, CTNND2, CTTNBP2, CYP27B1, DBI, DBN1, DCN, DCTN2, DCX, DDIT3, DDR1, DKK3, DLL3, DLX2, DLX5, DNAJB6, DNAJC1, DNER, DNM3, DPP6, DPYSL3, DSEL, DTNA, DTX3, DUSP26, DYNC1I1, DYRK2, EDNRB, EGFR, EGR1, EIF1AY, ELAVL4, EMC10, ENHO, EPN2, ERBB3, ETV1, EVI2A, EZR, F3, FABP5, FABP7, FADS2, FAM107A, FAM110B, FAM181B, FAM89A, FBXO7, FERMT1, FEZ1, FGF12, FGFBP3, FHL1, FIBIN, FIS1, FOS, FXYD6, FXYD7, FYN, GABARAPL2, GADD45G, GATM, GCSH, GFAP, GJA1, GLCCI1, GNS, GOLM1, GOLM2, GPC2, GPM6A, GPM6B, GPR137B, GPR37L1, GPRC5B, GRAMD2B, GRB14, GRHPR, GRIA2, GRIA3, GSTA4, GSTM1, GSTM3, GTF2I, GUK1, H2AC25, H3-3A, HEPACAM, HEPN1, HES6, HEY1, HINT2, HIPK2, HLA-E, HOPX, HSPA1A, HSPA1B, ID1, ID2, ID3, IDH2, IER2, IFI27L2, IFI6, IFIT2, IFITM10, IGF2, ISG15, ITGB8, ITM2A, ITM2B, ITM2C, JTB, JUNB, KANK1, KCND2, KCNJ10, KHDRBS3, KIF5A, KLHDC8A, KLHL35, KLRC2, KRT10, LANCL2, LAPTM4B, LBH, LDHB, LGALS3BP, LHFPL3, LIFR, LIMA1, LIX1, LMF1, LPL, LRIG1, LRPAP1, LRRC4C, LRRN1, LRRN3, LRRTM2, LRRTM3, LSAMP, LUZP2, LYPD1, MAGED1, MAGED2, MAGEF1, MAGEH1, MAOB, MAP1B, MAP1LC3A, MAP1LC3B, MAP2, MAP4, MAPT, MARCKS, MARCKSL1, MASP1, MBD6, MBP, MDFI, MDM2, MEIS2, MEST, METRN, METTL1, METTL9, MGLL, MLC1, MLF2, MLLT11, MMP16, MMP2, MOXD1, MPG, MPST, MRPL12, MRPL41, MRPS26, MT3, MTSS1, MYO10, MZT2B, NAV1, NCAM1, NCAN, NDFIP1, NDRG2, NDRG4, NDST1, NDUFA5, NDUFAB1, NDUFAF8, NEU4, NFIA, NFIB, NICOL1, NIPSNAP2, NKAIN4, NLGN3, NLRP1, NMB, NME1, NME3, NNAT, NOP53, NOTCH1, NOVA1, NPDC1, NPPA, NPY, NRXN1, NSG1, NTM, NTRK2, NUP107, NXPH1, OLFM2, OLIG1, OLIG2, OMG, OS9, PCDH17, PCDH9, PCDHGC3, PCMTD2, PCSK1N, PDCD6, PDE4B, PDGFRA, PFN2, PGRMC1, PHLDA1, PHYHIPL, PIK3R1, PKIB, PLAT, PLEKHB1, PLLP, PLP1, PLPPR1, PMP2, PMP22, PODXL2, POLR2F, PON2, PPDPF, PPP2R2B, PPP4C, PRCP, PRDX1, PRELID1, PRNP, PSAT1, PSD2, PSRC1, PTGDS, PTN, PTP4A3, PTPRN2, PTPRZ1, PTTG1IP, PYURF, QDPR, QKI, RAB2A, RAB31, RAB33A, RAB3IP, RAB4A, RAB5C, RAB5IF, RAMP1, RASL11B, RBFA, RBP1, RCN2, REX1BD, RFTN2, RGCC, RGMA, RGMB, RHOB, RIC3, RND2, RPL13, RTKN, RTL8C, RTN1, RTN3, S100B, SCAND1, SCARA3, SCD5, SCG3, SCG5, SCRG1, SDC3, SDF2L1, SELENOP, SELENOW, SEMA5A, SEMA6A, SERINC5, SERPINE2, SEZ6L, SGK1, SHD, SHISA4, SIRT2, SKAP2, SLAIN1, SLC18B1, SLC1A2, SLC1A3, SLC22A17, SLC25A3, SLC25A4, SLC35E3, SLC44A1, SLC6A11, SMOC1, SNF8, SNTG1, SNX22, SNX3, SORT1, SOX10, SOX11, SOX2, SOX4, SOX6, SOX8, SOX9, SPAG9, SPARC, SPARCL1, SPATA6, SPNS1, SPOCK1, SPTBN1, SQLE, SRGAP1, SRI, STAT1, STMN1, STMN2, STMN4, STUB1, SUB1, SULF2, SYT1, SYT11, SYT17, TAGLN3, TBCB, TBK1, TCEA2, TCEAL2, TCEAL4, TCF12, TCF4, TERF2IP, THRA, THSD7A, THY1, TIMP3, TM4SF1, TM7SF2, TMBIM4, TMEFF2, TMEM100, TMEM160, TMEM165, TMEM176B, TMEM59L, TMEM9B, TMOD2, TNFRSF21, TNIK, TNR, TNS3, TPPP3, TPST1, TRAF4, TRIM47, TRIM9, TRIR, TSC22D1, TSC22D4, TSFM, TSPAN13, TSPAN3, TSPAN31, TSPAN7, TTC9B, TTYH1, TUBA1A, TUBB2B, TUBB4A, TUFM, UBB, UCHL1, UGT8, UROS, VAMP2, VCAN, VGF, VXN, WSCD1, ZBTB20, ZEB2, ZNF428, ZNF462
Column: 41598_2024_51340_MOESM9_ESM.xlsx-OConn_553_GBMNeuralG0_genes_ina-Neural_GO_gene_signature_from_O_Connor_et_al_2021

Genes (97): ACTB, AGT, ALDOA, APOE, ARF4, ASAH1, ATP5F1A, ATP6V0E2, CALR, CCT6A, CD44, CDC42, CLU, CPE, CST3, CTSD, DBI, DDR1, DDX5, DNAJA1, EIF5, ENO1, FABP7, FOS, FTH1, FTL, GAPDH, GPM6A, GPX4, HLA-A, HLA-B, HLA-C, HSPA9, HSPB1, IFI6, IGFBP7, ITM2C, JUN, JUNB, KDELR2, LDHA, MARCKS, MARCKSL1, METRN, MIF, MT-ATP6, MT-CO1, MT-CO2, MT-CO3, MT-CYB, MT-ND1, MT-ND2, MT-ND3, MT-ND4, MT-ND5, MT1F, MT1X, MT2A, MT3, NPC2, PDIA6, PEA15, PLTP, PMP2, PNISR, PPIB, PTN, PTPRZ1, PTTG1IP, RCN1, RHOB, RHOBTB3, S100B, SCD5, SCRG1, SET, SLC1A3, SOD2, SON, SOX2, SPARCL1, SRSF2, SRSF5, TAX1BP1, TCEAL9, TIMP1, TMED9, TMSB4X, TSC22D1, TSC22D4, TUBA1A, TUBA1B, TUBB, TUBB2B, UCHL1, VAMP2, ZFP36L2
Column: 41598_2024_51340_MOESM10_ESM.xlsx-Sheet_1-Shared_oscillators_across_the_low-cycling_neoplastic_subclusters_in_the_5_tumours

Paper: PMC10808450 (part 2 of 2)
